Gene lists read by software from the paper's tables and supplementary files (Rummagene). Names were converted to human gene symbols, whatever the organism studied; row order is not kept.

Genes (6): ACTB, FKBP5, HPCAL1, HPRT1, SDHA, TBP
Column: pone.0271613.s007.docx-0-Genes
Caption: The PCR amplification efficiency (**S2 Table**)  qPCR parameters.R2 values, slope, primer efficiencies, and Cq mean values of the RGs and FKBP5 in the thoracic thymus of animals of trial 1 and trial 2 and 3.(DOCX)  Click here for additional data file

Paper: PMC9286227
